Gene lists read by software from the paper's tables and supplementary files (Rummagene). Names were converted to human gene symbols, whatever the organism studied; row order is not kept.

Genes (6): C2, C3, C4A, C5, C6, C7
Column: ijerph-09-04386.pdf-15-Sub-

Paper: PMC3546768
